Source: Rummagene, which extracts columns of genes from supplementary tables. Genes are given as human symbols even where the study used another organism, and not in the table's order.

Genes (137): TMPRSS15, ALDH4A1, FAABTP, ANXA13, CAMK2B, AOC1, CDKN1C, PAQR9, MLKL, PNLIPRP2, PAOX, SELENOP, MAN1A2, IDO1, ADORA2B, HSPH1, ADH7, PLEK2, SQSTM1, SLC46A3, UNC93A, NPC1L1, MGST1, TGM2, XPNPEP2, SLC5A8, IFITM3, FLVCR2, DNASE1, GDA, OAS2, APOC3, VKORC1L1, CEACAM20, CEACAM1, CLDN2, SBK1, FOXQ1, REG3G, MMP10, LY6E, DUSP1, GBP3, PTK6, TSC22D2, ADH1A, HSPA1A, ABHD2, NFKBIZ, IL18, MARCKSL1, SLC34A2, SLC22A4, HSPA8, SYPL2, B4GALNT2, GCH1, GSTA4, DDAH1, DBP, POR, TMT1B, DAB1, STX3, FAS, MCOLN3, GPX2, NUAK2, PPT1, ACSL3, TUBB2B, GANC, PLSCR1, DHX58, LMNA, ITPR1, SPRR2A, CAMK2N1, PHLDA1, RNASE1, OCIAD2, PDZK1, ASAH2, IFIT3, ESPN, HMGN5, SUSD2, RSAD2, CLDN4, IRGM, BTC, TNFRSF12A, SLC5A9, LRP12, OASL, ACADL, TMC5, B3GALT5, PPARG, SLC28A2, RIN1, PRLR, CCL5, BST2, ZFAND2A, MBOAT1, DIO1, AREG, G6PC1, TM4SF4, KRT18, GPR151, DPP4, ABCC2, ATF3, FBLN1, USP18, GPRC5A, DDX3Y, IFRD1, ADH4, IPPK, RUNDC3B, STARD5, PMP22, ARSG, ACTA1, NAALADL1, TRIB3, GSTA2, DGAT2, CHAC1, KRT19, HSP90AB1, DUSP4, ACOT1, MEP1A
Column: supp_E13-04-0175v1_mc-E13-04-0175-s01.xlsx-Single_genes_fold_change_2-Unnamed_1
Caption: Supplemental Materials

Paper: PMC3708731
